Source: Rummagene, which extracts columns of genes from supplementary tables. Genes are given as human symbols even where the study used another organism, and not in the table's order.

Genes (530): ABCB1, ABCC1, ABCC2, ABCG2, ACACA, ACE, ACHE, ACP1, ACP3, ACTA2, ADA, ADH1B, ADH1C, ADK, ADORA1, ADORA2A, ADORA2B, ADORA3, ADRA1A, ADRA1B, ADRA1D, ADRA2A, ADRA2B, ADRA2C, ADRB1, ADRB2, AGTR2, AHCY, AHR, AHSA1, AKR1B1, AKR1B10, AKT1, ALDH2, ALOX12, ALOX15, ALOX5, AMY1A, AMY2A, ANPEP, APH1A, APH1B, APOD, APP, AR, ATF2, ATP12A, ATP1A1, ATP6AP1, AURKA, AURKB, AVPR2, BACE1, BAK1, BAX, BBC3, BCHE, BCL2, BCL2L1, BID, BIK, BIRC5, BMF, BOK, BRPF1, BTK, C5AR1, CA1, CA12, CA13, CA14, CA2, CA3, CA4, CA5A, CA5B, CA6, CA7, CA9, CACNA1S, CACNA2D1, CASP1, CASP3, CASP7, CASP8, CASP9, CAT, CAV1, CBR1, CCL2, CCNA1, CCNA2, CCNB1, CCNC, CCND1, CCND2, CCR6, CD14, CD22, CD38, CD40LG, CD81, CDC25A, CDC25B, CDC42, CDC7, CDK1, CDK2, CDK4, CDK5, CDK5R1, CDK6, CDK7, CDK8, CDKN1A, CHEK1, CHEK2, CHIA, CHRM1, CHRM2, CHRM3, CHRM4, CHRM5, CHRNA4, CHRNA7, CHRNB2, CHUK, CISD1, CLDN4, COL1A1, COL3A1, COMT, CREB1, CRP, CSF2, CSNK2A1, CTRC, CTSB, CTSD, CXCL10, CXCL11, CXCL2, CXCL8, CYP11B1, CYP11B2, CYP19A1, CYP1A1, CYP1A2, CYP1B1, CYP2C19, CYP2C9, CYP2D6, CYP3A4, CYP3A43, DAO, DCAF5, DHFR, DIO1, DPP4, DRD1, DRD2, DRD3, DRD4, DRD5, DUOX2, DUSP3, E2F1, E2F2, ECE1, EDNRA, EGF, EGFR, EGLN1, EHMT1, EHMT2, EIF4A1, EIF6, ELANE, ELK1, ENGASE, ENPEP, ENPP7, EPHX2, ERBB2, ERBB3, ERN1, ESR1, ESR2, F10, F2, F3, F7, FABP5, FASLG, FCER2, FDFT1, FGF1, FGF2, FGFR1, FHIT, FLT1, FLT3, FN1, FNTA, FNTB, FOLH1, FOS, FOSL1, FOSL2, FTO, FUCA1, FUT7, FYN, GAA, GABBR1, GABBR2, GABRA1, GABRA2, GABRA3, GABRA5, GABRA6, GABRB3, GABRG2, GAP43, GAPDH, GBA1, GCG, GCGR, GCK, GJA1, GLI1, GLRA1, GLRA2, GRB2, GRIA2, GRK6, GSK3B, GSTM1, GSTM2, GSTP1, HAS2, HCAR2, HCRTR2, HIF1A, HK1, HK2, HMGCR, HMOX1, HPGD, HPSE, HRAS, HSD11B1, HSD11B2, HSD17B1, HSD17B2, HSF1, HSP90AA1, HSPA5, HSPA8, HSPB1, HTR1A, HTR1B, HTR1D, HTR1E, HTR2A, HTR2B, HTR2C, HTR3A, HTR5A, HTR6, HTR7, ICAM1, IDO1, IFNG, IGF1R, IGF2, IGFBP3, IKBKB, IKBKG, IL10, IL1A, IL1B, IL2, IL6, IMPDH1, IMPDH2, INPPL1, INS, INSR, IRF1, ITGA2B, ITGAV, ITGB2, ITGB3, JUN, KCNH2, KCNK2, KCNMA1, KDM2B, KDM4C, KDM4E, KDM5A, KDR, KIT, KLF7, LBP, LCK, LDHA, LDHB, LGALS3, LGALS4, LGALS8, LGALS9, LIMK1, LITAF, LRRK2, LTA4H, LTB4R, MAG, MAOA, MAOB, MAP2K1, MAPK1, MAPK14, MAPK8, MCL1, MDM2, METAP2, MGAM, MGST1, MIF, MME, MMP1, MMP10, MMP12, MMP13, MMP2, MMP3, MMP7, MMP8, MMP9, MPO, MYC, NAALAD2, NCF1, NCOA1, NCOA2, NCSTN, NEU2, NEU3, NEU4, NFATC1, NFE2L2, NFKBIA, NKX3-1, NMUR2, NOS1, NOS2, NOS3, NOX4, NOX5, NPC1L1, NPEPPS, NPPA, NQO1, NQO2, NR1H3, NR1I2, NR1I3, NR3C1, NTRK2, NXT1, ODC1, OGA, OPRD1, OPRM1, PARP1, PCNA, PCOLCE, PCSK7, PDE10A, PDE2A, PDE3A, PDE3B, PDE4C, PDE4D, PDE5A, PDE7A, PECAM1, PFKFB3, PGR, PIK3CG, PIM1, PKIA, PLA2G1B, PLA2G2E, PLAT, PLAU, PLB1, PLG, PNP, POLB, PON1, POR, PPARA, PPARD, PPARG, PPM1A, PPM1B, PPP1CC, PPP2CA, PPP2R5A, PRKCA, PRKCB, PRKCD, PRKCE, PRKCG, PRKCH, PRKCZ, PRSS1, PRSS3, PSEN1, PSEN2, PSENEN, PSMD3, PTAFR, PTEN, PTGDR2, PTGER1, PTGER3, PTGES, PTGS1, PTGS2, PTP4A3, PTPN1, PTPN11, PTPN2, PTPN22, PTPN6, PTPRA, PTPRC, PTPRF, PYGL, PYGM, RAC1, RAF1, RASA1, RASSF1, RELA, REN, RORA, RORC, RPS6KA3, RPS6KB1, RUNX1T1, RUNX2, RXRA, RXRB, SCN5A, SELE, SELL, SELP, SERPINE1, SETD7, SHBG, SI, SIGMAR1, SLC16A3, SLC22A12, SLC28A3, SLC29A1, SLC2A1, SLC2A4, SLC37A4, SLC5A1, SLC5A2, SLC5A4, SLC6A2, SLC6A3, SLC6A4, SLC7A5, SMPD2, SOD1, SPP1, SQLE, SRD5A1, SRD5A2, SSTR1, SSTR2, SSTR3, SSTR4, SSTR5, STAT1, STAT3, SULT1E1, TACR1, TACR2, TACR3, TAS2R31, TBXA2R, TBXAS1, TDP1, TDRD7, TEK, TEP1, TERT, TGFB1, TGFBR1, TH, THBD, TK1, TNF, TNNC1, TNNI3, TNNT2, TOP1, TOP2A, TP53, TRPM8, TTK, TTL, TTR, TYMP, TYMS, TYR, VCAM1, VCP, VEGFA, XDH, YARS1
Column: Table2.xlsx-Sheet1-Targets
Caption: Click here for additional data file

Paper: PMC8117095
